Paper: PMC9867709
Gene lists read by software from the paper's tables and supplementary files (Rummagene). Names were converted to human gene symbols, whatever the organism studied; row order is not kept.

Column: 42003_2023_4457_MOESM10_ESM.xlsx-Data_8-Data_8_Literature_annotations_of_RBP_regulators
Caption: higher expression in cancer cells of BRCA (3), CRC (9), LC (14) and OvC (1**8**)  Supplementary Data 8
Genes (7): HNRNPF, HNRNPH1, HNRNPH3, HNRNPK, PCBP2, SFPQ, TIAL1

Column: 42003_2023_4457_MOESM11_ESM.xlsx-Data_9-Unnamed_2
Caption: in cancer hallmark-related pathways (Fig. 5 for lung cancer, Fig. S11 and Supplementary Data **9**)  Supplementary Data 9
Genes (24): ELAVL1, FMR1, HNRNPA3, HNRNPDL, HNRNPF, HNRNPH1, HNRNPH3, HNRNPK, HNRNPLL, MBNL1, NONO, PCBP2, PUM1, RBM8A, SF1, SFPQ, SRSF10, SRSF4, SRSF7, TIA1, TIAL1, TRA2B, TUT1, YBX1

Column: 42003_2023_4457_MOESM11_ESM.xlsx-Data_9-Unnamed_4
Caption: in cancer hallmark-related pathways (Fig. 5 for lung cancer, Fig. S11 and Supplementary Data **9**)  Supplementary Data 9
Genes (385): ABCA1, ABCC1, ABHD2, ABL1, ACAA1, ACAA2, ACADM, ACLY, ACO2, ACOT8, ACP1, ACSL4, ACTR2, ADD1, ADD3, ADIPOR2, AFF1, AIFM1, AK2, AK3, AK4, ALDH1A1, ALDH2, AMFR, ANKH, ANP32E, AP3S1, APC, APP, ARL3, ATF3, ATP2B4, ATP6V1D, ATRX, ATXN1, AURKA, B4GALT1, BAG1, BATF, BCKDHA, BCKDHB, BCL2, BCL2L1, BCL2L11, BLVRB, BMP2, BMPR1A, BMPR2, BRCA1, BRCA2, BTG3, BUB3, C3, CANX, CAP2, CAPG, CASP6, CAT, CCND3, CCNE1, CCNF, CD44, CD83, CD9, CDC25B, CDC27, CDC42BPA, CDC45, CDH1, CDK1, CDKN1A, CDKN1B, CDKN2C, CDKN3, CENPE, CENPF, CHPT1, CLCN3, CLN6, CLTC, CNBP, COG2, COL11A1, COL4A1, COPB2, COX17, CPT1A, CS, CTCF, CTNNB1, CTSC, CYB5A, DAB2, DEK, DHCR24, DHCR7, DHRS7, DKC1, DLAT, DLG1, DLGAP5, DLST, DNAJC3, DNM1L, DST, DUT, DYNLT3, EDEM1, EEIG1, EIF2S2, ELL2, ELOVL5, EPB41, ERCC1, ERCC5, ERO1A, ETFDH, FADS1, FAH, FARP1, FBLN5, FBXO5, FHL2, FKBP5, FLNB, FOXO3, G3BP1, GABARAPL1, GBE1, GCH1, GCLC, GCLM, GINS2, GNL3, GOT1, GPD2, GPI, GRPEL1, GSPT1, GTF2H1, HADH, HADHB, HCLS1, HIBCH, HK2, HMGCL, HNRNPD, HOMER2, HPRT1, HSP90B1, HSPA9, HSPB8, HSPD1, IDH1, IDH2, IDH3A, IDI1, IFNGR1, IGF1R, IGF2R, IGFBP4, IGFBP5, IL6ST, ILF3, IMMT, INCENP, INPP4B, ISCA1, ISG20, ITGAV, ITPK1, ITSN1, KATNA1, KIF11, KIF15, KIF1B, KIF20B, KIF22, KIF23, KIF4A, KIF5B, KMT5A, KPNA2, KPNB1, KRT8, LAMP2, LBR, LDHA, LIFR, LIG1, LMAN1, LMNB1, LRIG1, LRPPRC, MAP2K3, MAPK1, MAPK14, MAPT, MCM2, MCM3, MCM5, MCM6, MDH1, ME1, MED24, MGLL, MGST3, MICB, MKI67, MTHFD2, MXI1, MYBL2, MYLK, MYOF, NAP1L1, NASP, NBL1, NCOR2, NDUFAB1, NDUFS3, NEDD9, NEK7, NFIL3, NME1, NMT1, NNT, NOLC1, NOTCH2, NPM1, NR3C1, NRIP1, NRP1, NSDHL, NT5E, NUDT21, NUMA1, NUSAP1, ODC1, OPN3, ORC2, P4HA1, PAM, PAPSS2, PC, PCNA, PDCD4, PDHA1, PDLIM3, PDLIM5, PDS5B, PEX14, PFKP, PGK1, PGM1, PHYH, PIK3R3, PLIN2, PLK1, PLK4, PLOD1, PLOD2, PLPP1, PLPP3, PMEPA1, PMP22, PNP, POLA2, POLD3, POLE, POLR2F, PPARG, PRC1, PRDX3, PRDX4, PRNP, PRPS1, PRSS23, PSAT1, PSMA4, PSMC6, PTPN21, PUS1, QDPR, QSOX1, RACGAP1, RAD23B, RARA, RASA2, RASAL2, RETSAT, RFC1, RFC4, RIOK3, ROCK1, RPA1, RPA2, RPS6KA2, RPS6KA3, RRM2, RRP12, S100A10, SC5D, SCARB1, SCD, SCNN1A, SCP2, SDHA, SDHC, SEC24D, SEC31A, SEC61A1, SERP1, SLC1A4, SLC20A1, SLC25A3, SLC2A1, SLC2A3, SLC7A1, SMAD3, SMAD7, SMARCC1, SMC1A, SMC3, SMC4, SOD1, SOD2, SORD, SPCS3, SPTAN1, SPTBN1, SSPN, SSR1, STAG1, STAT5A, STC2, STIL, STMN1, STOM, SUCLA2, SUCLG1, SULT2B1, SYNCRIP, TACC3, TFDP1, TFRC, TGFB1, TGFBI, TGIF1, TGM2, THBS1, TIAM1, TJP1, TMPO, TMPRSS3, TNFAIP3, TOP1, TOP2A, TP53, TPX2, TRA2B, TSG101, TTK, TUBA4A, TXNRD1, UBE2D3, UCK2, UGDH, UNG, UROS, USP1, VCAN, VDAC1, VDAC2, VLDLR, VPS4B, XIAP, XPC, XPO1, XPOT, XRCC6, YTHDC1, YWHAE, YWHAH, ZMIZ1, ZW10

Column: 42003_2023_4457_MOESM13_ESM.xlsx-Data_11-Unnamed_1
Caption: cell RNA-seq data across four cancer types and identified 100 RBP regulators in BRCA, **11**  Supplementary Data 11
Genes (21): ANKHD1, ELAVL1, G3BP1, HNRNPD, HNRNPF, HNRNPK, MBNL1, NONO, PPRC1, PUM1, PUM2, RBM14, RBM25, RBM5, SFPQ, SSB, TRA2B, TUT1, YBX1, ZNF638, ZRANB2

Column: 42003_2023_4457_MOESM4_ESM.xlsx-Data_2-Unnamed_2
Caption: Genes exhibited tissue or cell type specific expression19,**2**  Supplementary Data 2
Genes (181): A2M, ACKR1, AEBP1, AGER, AGR2, AGR3, AHSP, AIF1, AKR1C2, ALAS2, ALDH1A1, APOC1, APOD, APOE, AQP1, AZGP1, BGN, C19orf33, C1QA, C1QB, C1QC, C1R, C1S, CA1, CALD1, CAPS, CCL18, CCL21, CCL4, CCL5, CD2, CD24, CD3D, CD3E, CD52, CD68, CD7, CFAP144, CFAP276, CFD, CIMIP1, CKB, CLDN5, CLEC10A, CLEC14A, CLU, COL1A1, COL1A2, COL3A1, COL6A1, COL6A2, COX6C, CPA3, CPB1, CRABP1, CRYAB, CTSG, CXCL13, CXCL14, CXCL8, CXCR4, DCN, DEPP1, EGFL7, EPAS1, FABP1, FABP4, FABP7, FCER1A, FCER1G, FCGBP, FCN3, FGA, FGB, FGG, FN1, FTL, FXYD1, GATA2, GNG11, GNLY, GPM6B, GUCA2A, GUCA2B, GZMA, GZMB, H3-3A, HBA1, HBA2, HBB, HBD, HBM, HLA-DPA1, HLA-DQA1, HLA-DQA2, HLA-DQB1, HLA-DRA, HLA-DRB1, HPGD, HPGDS, HSPG2, ID1, IGFBP5, IL32, IL7R, IRF8, JCHAIN, KIT, KLRB1, KRT17, KRT18, KRT19, KRT7, KRT8, LCN2, LGI4, LILRA4, LTC4S, LUM, LYZ, MDK, MGP, MMP7, MS4A2, MT1G, MZB1, NAPSA, NCOR2, NKG7, NRXN1, PECAM1, PHGR1, PIGR, PLAC8, PLD4, PLP1, PLVAP, RAMP2, RARRES2, RBP7, REG4, RGS13, RSPH1, S100A1, S100A8, S100A9, S100B, S100P, SCGB3A1, SCGB3A2, SFRP2, SFTPA1, SFTPA2, SFTPB, SFTPC, SFTPD, SLC18A2, SLC25A37, SLPI, SNCA, SOX4, SPARC, SPARCL1, SPMIP6, SPP1, TAGLN, TFF3, TM4SF1, TMEM100, TMEM190, TPPP3, TPSAB1, TPSB2, TPSD1, TSPAN1, TSPAN8, TYROBP, VWA5A, VWF, WFDC2, ZG16

Column: 42003_2023_4457_MOESM7_ESM.xlsx-Data_5-Unnamed_2
Caption: We also identified several RBP motifs that were significantly enriched in general (Supplementary Data **5**)  Supplementary Data 5
Genes (38): CELF1, ELAVL1, ELAVL4, FMR1, HNRNPD, HNRNPDL, HNRNPF, HNRNPH1, HNRNPH3, HNRNPK, HNRNPLL, MBNL1, NONO, PCBP2, PPRC1, PUM1, PUM2, QKI, RBM25, RBM4, RBM8A, RBMS1, RBMX, RC3H1, RIGI, SF1, SFPQ, SRSF10, SRSF4, SRSF6, SRSF7, SSB, TARDBP, TIA1, TIAL1, TRA2B, YBX1, ZRANB2

Column: 42003_2023_4457_MOESM9_ESM.xlsx-Data_7-Data_7_Differential_expression_of_RBPs_in_four_cancer_types
Caption: exhibited specifically high or low expression across cell types (Fig. 2f and Supplementary Data **7**)  Supplementary Data 7
Genes (49): AKAP1, ANKHD1, CELF1, ELAVL1, ELAVL4, FMR1, FUS, G3BP1, HNRNPA3, HNRNPD, HNRNPDL, HNRNPF, HNRNPH1, HNRNPH3, HNRNPK, HNRNPLL, MBNL1, NONO, NOVA1, PCBP2, PPRC1, PUM1, PUM2, QKI, RBM14, RBM25, RBM4, RBM5, RBM8A, RBMS1, RBMX, RC3H1, RIGI, SF1, SFPQ, SRSF10, SRSF4, SRSF5, SRSF6, SRSF7, SSB, TARDBP, TIA1, TIAL1, TRA2B, TUT1, YBX1, ZNF638, ZRANB2

Column: 42003_2023_4457_MOESM8_ESM.xlsx-Data_6-Data_6_Jaccard_index_of_RBP-gene_regulation
Caption: significantly enriched in general (Supplementary Data 5). For example, there were three motifs (UCCCCCAA_1029, ACCCCCCCCCUA_s**6**)  Supplementary Data 6
Genes (12): AKAP1, FUS, G3BP1, HNRNPK, PCBP2, QKI, RBM5, SFPQ, SRSF7, SSB, TIA1, TIAL1

Column: 42003_2023_4457_MOESM8_ESM.xlsx-Data_6-Unnamed_7
Caption: significantly enriched in general (Supplementary Data 5). For example, there were three motifs (UCCCCCAA_1029, ACCCCCCCCCUA_s**6**)  Supplementary Data 6
Genes (15): AKAP1, ELAVL1, FMR1, FUS, HNRNPK, MBNL1, NONO, PUM1, PUM2, QKI, SRSF7, SSB, TARDBP, TIA1, ZRANB2
